Paper: PMC10986513
Gene lists read by software from the paper's tables and supplementary files (Rummagene). Names were converted to human gene symbols, whatever the organism studied; row order is not kept.

Column: spectrum.04104-23-s0002.xlsx-Table_S1-Unnamed_1
Genes (23): ADGRG1, AFTPH, APBA3, ARPC4, BLVRB, CA8, CASP5, CD2, CD27, CD8A, CORO7, DNAJB14, FOXP3, GZMK, IFNG, IL18RAP, IL1R1, IL7R, KLRG1, KNG1, MAN1C1, SELL, TNFRSF4

Column: spectrum.04104-23-s0002.xlsx-Table_S1-Unnamed_2
Genes (22): AFAP1L2, AHSP, APOC3, ATM, ATP6V0E1, BMX, C1QA, CD160, CD2, CD3G, CD4, CD8B, CRTAM, CYP4A11, DOLK, IL18RAP, IL2, IL4, NT5E, PSORS1C2, RORC, STAT5A

Column: spectrum.04104-23-s0002.xlsx-Table_S1-Unnamed_3
Genes (22): ADCY8, ANXA3, BLNK, BPI, BTNL8, C1QB, CCND2, CCR4, CCR5, CCR8, CD2, CD3G, CD4, CERK, DUSP4, GATA3, GMEB2, GMIP, IFT38, IL2RB, ITK, MNAT1

Column: spectrum.04104-23-s0002.xlsx-Table_S1-Unnamed_4
Genes (24): C1QA, CASP5, CCR7, CD28, CD38, CD4, CD5, CD8B, CLCA4, CNOT1, CRTAM, CSF1R, FLT4, GIMAP6, GSTA4, GZMH, GZMM, IL21, KIR2DL3, PRR5L, SCN3A, SLAMF1, SNRPN, TRMT2B

Column: spectrum.04104-23-s0002.xlsx-Table_S1-Unnamed_5
Genes (24): AAK1, ACD, ADSL, C1QB, CD8A, CDK10, CLC, CPA2, CTLA4, CXCR3, FKTN, GLG1, HLA-DPB1, HS3ST3B1, IL17RA, ITK, KERA, KIR3DL2, LAX1, SGCA, SLC25A44, STAT1, TBC1D31, TNFRSF10C

Column: spectrum.04104-23-s0002.xlsx-Table_S1-Unnamed_6
Genes (21): CAMP, CD4, CD8B, CDKN2AIP, CHST12, CXCR1, DKK3, DPP6, EIF2B2, FGL2, HLA-DQA1, HMOX2, ITGAM, ITK, KLRB1, KLRG1, NCR1, SLAMF1, TNFRSF9, TTN, ZNF208

Column: spectrum.04104-23-s0002.xlsx-Table_S1-Unnamed_7
Genes (20): APBB2, CHIT1, CHST12, CTLA4, CXCR2, GPR171, GPR183, GZMA, GZMB, HSPB6, IL10RA, IL7R, KLRK1, LSM6, LTA, LY9, NCR3, TCOF1, TFAP4, TREM1

Column: spectrum.04104-23-s0002.xlsx-Table_S1-Unnamed_8
Genes (20): CCL4, CD8A, CLEC5A, COG4, CTLA4, FASLG, FCGR3B, GZMB, IL21R, IL2RA, ITK, KLHL3, KNG1, MAP4K1, MEFV, NAA16, NR1D1, PLCG1, PSMD4, TGFBR2

Column: spectrum.04104-23-s0002.xlsx-Table_S1-Unnamed_9
Genes (20): CCR4, CD5, CD8B, CLIP1, CTLA4, CX3CR1, FPR2, GNLY, ICOS, KCNA5, KLRK1, LAG3, LIMD2, LY9, MS4A1, RING1, SLAMF1, SPON2, ST8SIA1, WHRN

Column: spectrum.04104-23-s0002.xlsx-Table_S1-Unnamed_10
Genes (19): CCR3, CSF1R, CYLD, DHX16, EOMES, GGT1, GPR15, GZMH, HSPA6, ITIH4, KCNC3, LY9, NCOR2, NKG7, NMUR1, SF1, SIT1, TC2N, XCL1

Column: spectrum.04104-23-s0002.xlsx-Table_S1-Unnamed_11
Genes (17): C1QB, CYBB, DLEC1, EWSR1, FUT8, GALNT8, GIMAP4, HTR1B, KCTD5, KLRB1, LTA, MEFV, NAA16, PADI4, PRF1, PTGDR2, SIRPG

Column: spectrum.04104-23-s0002.xlsx-Table_S1-Unnamed_12
Genes (18): CALY, CD8B, FGR, GIMAP6, ITM2A, LILRB4, NFATC3, OBSCN, PADI4, PURA, PVRIG, PYGM, SGCA, SMCP, SYNGR3, TRIB2, TSPAN32, ZAP70

Column: spectrum.04104-23-s0002.xlsx-Table_S1-Unnamed_13
Genes (18): ARHGEF1, CA1, CD37, DVL1, GGA1, GPR171, GZMA, LAG3, LMAN2L, NKTR, PACS1, PLXDC1, S100A12, SIT1, STRN4, TACO1, TINF2, UBASH3A

Column: spectrum.04104-23-s0002.xlsx-Table_S1-Unnamed_14
Genes (16): CD28, CD40LG, CLEC10A, EEF1D, GRB2, GZMK, MYO1E, NFKB1, PLCL1, PRF1, PSG11, RPP38, TLR8, TRAF3, TREML2, ZMAT5

Column: spectrum.04104-23-s0002.xlsx-Table_S1-Unnamed_15
Genes (13): CRTAM, CYBB, HMOX2, IFNAR1, IL10RA, LAX1, LRIG2, NDFIP2, PLD2, PPP1R2, RPL14, SLC17A4, TRPM6

Column: spectrum.04104-23-s0002.xlsx-Table_S1-Unnamed_16
Genes (14): BLK, CSF2RB, CTSW, GNLY, IGSF6, IKZF3, IL7R, PARK7, PPM1B, PTCRA, RRH, SIGLEC5, SNPH, TNFRSF4

Column: spectrum.04104-23-s0002.xlsx-Table_S1-Unnamed_17
Genes (15): ATG2B, CDKN2AIP, CREB5, CX3CR1, FBXW4, GPR171, IL17RA, ITK, KLRF1, LCP2, PDCD1, PTGIR, SMR3B, TPP2, WNT16

Column: spectrum.04104-23-s0002.xlsx-Table_S1-Unnamed_18
Genes (15): ALPL, APBB1, CA14, CCR4, CD37, CYP4F3, GZMB, KLRD1, LILRA2, LY9, PSTPIP1, SIGLEC1, SIRPG, TRAF1, ZNF611

Column: spectrum.04104-23-s0002.xlsx-Table_S1-Unnamed_19
Genes (15): CD19, CLEC10A, FXYD7, GZMH, IL7R, IPCEF1, KLRG1, LMTK1, MARCO, NCK2, PTPN4, SLAMF8, SNX9, ZBTB40, ZFYVE9

Column: spectrum.04104-23-s0002.xlsx-Table_S1-Unnamed_20
Genes (13): CCDC87, CD247, CD40LG, CD8A, CEACAM3, FOLR2, HRH4, KNG1, MAPKAPK5, MMP8, PLCG1, RALY, SLC15A3

Column: spectrum.04104-23-s0002.xlsx-Table_S1-Unnamed_21
Genes (11): CA1, CD40LG, CSF2RB, LIN28A, LTBR, MAN1C1, MORC2, MS4A6A, SYT17, TAB2, TTN

Column: spectrum.04104-23-s0002.xlsx-Table_S1-Unnamed_22
Genes (11): CD7, COL19A1, CSF3R, MAP3K2, MOGAT2, MRFAP1L1, OTUD4, PRR5L, TDP1, TRADD, VAV2

Column: spectrum.04104-23-s0002.xlsx-Table_S1-Unnamed_23
Genes (10): CA8, CD3E, CX3CR1, FBXO38, GNG3, NUP214, PLCG1, PSME1, SYT17, TNKS2

Column: spectrum.04104-23-s0002.xlsx-Table_S1-Unnamed_24
Genes (8): CALY, GJB4, MAK, OSBPL11, PLIN1, PSMC5, RENBP, TPR

Column: spectrum.04104-23-s0002.xlsx-Table_S1-Unnamed_25
Genes (7): ARID5B, CRTAM, KRT1, PAK2, RNF167, RTN3, SGCA

Column: spectrum.04104-23-s0002.xlsx-Table_S1-Unnamed_26
Genes (7): CALY, CD79A, CYP4F3, SBF1, SERP1, TOP1, UBASH3A

Column: spectrum.04104-23-s0002.xlsx-Table_S1-Unnamed_27
Genes (6): CD79B, GATA3, NCK1, SF3B2, TBK1, UBXN2B
